Paper: PMC9822106 (part 84 of 178)
Source: Rummagene, which extracts columns of genes from supplementary tables. Genes are given as human symbols even where the study used another organism, and not in the table's order.

Column: pcbi.1010761.s009.xlsx-Epi_GEMs-V2104
Genes (42): HSPA2, NEDD9, ELP2, ATE1, MIOS, COL8A1, FAM217B, OSBPL10, TMCO6, MMP23B, KAT7, COL5A2, CD248, ABHD3, NFAT5, ARIH1, ALDH3A1, ZNF669, HECTD4, FEM1B, TRIM52, PEX1, EPB41L3, PLXND1, MANBA, INPP5F, ABAT, RENBP, CCAR2, ZNF142, LMO2, ARHGAP18, ZNF76, CFD, UBXN7, XYLT1, NGLY1, SAP25, PLCG1, INSL3, GBA2, RASA4

Column: pcbi.1010761.s009.xlsx-Epi_GEMs-V2105
Genes (44): TENT4B, ACSS1, AZGP1, ADAMTS4, ZNF345, EMP2, ZNF280B, CSTB, SLC38A9, BCL3, TAPBPL, POLK, DIAPH2, GCLM, RASGRP3, SEMA4F, VPS54, XPC, H2AX, KIR3DL2, TIGD1, XAB2, EIF5AL1, FAM53C, ACOX1, IL32, RIT1, PBX3, ULK1, ADNP, TMEM80, CLMB, CCR10, GOLGA8Q, AMMECR1, GBA2, B4GALT1, SETD2, RAB3GAP1, PAQR7, ZMIZ1, LHPP, UTY, KAT7

Column: pcbi.1010761.s009.xlsx-Epi_GEMs-V2106
Genes (40): EFHC1, GPHRB, ZC2HC1C, PPP1R9B, PDE12, C12orf75, ARNT, SYNC, GADD45G, MYLIP, BMI1, MAP3K5, KLHL2, TRIM41, SEL1L, DNAAF9, FOXO3, SHPRH, PARP12, SENP7, CPSF2, TTC32, SETD1B, AMTN, USP38, ADGRF5, SPAST, ECE1, MS4A7, MRE11, FBXO31, ZNF236, KCNE1, RBM22, DCAF8, STX12, ZBTB35, TNIP3, EXOSC6, NOL12

Column: pcbi.1010761.s009.xlsx-Epi_GEMs-V2107
Genes (42): ANTXR2, ZNF559, KIF2A, SMAD7, STK32C, BAZ2B, PMAIP1, TMLHE, ANKRA2, TCP11L2, DYNC1LI2, PPIF, ATP8B2, RHOQ, ZBTB2, METTL16, LARP4B, ITGA2, PI4KA, TEPSIN, MRPS24, CNOT11, CRABP2, MYO6, GRK3, INKA2, HDAC7, C1R, TARBP1, TANGO2, TUBA1C, SLC2A6, MIGA1, C1orf56, DHX34, MEGF9, NPRL2, PREPL, PDLIM1, HEATR5B, IRAK4, NOL12

Column: pcbi.1010761.s009.xlsx-Epi_GEMs-V2108
Genes (43): DLL4, ATR, SOS1, PRMT2IP, SLX4, RNF169, TEP1, STK38, RIMKLB, PPP6R3, RASSF4, NBPF3, B3GAT2, AGO1, RNF170, TNRC6C, ZCCHC2, CSTF2T, DNAJC10, CACNA2D3, CHKB, RPS29, SCYL2, E2F5, ZNF585A, TMEM209, ITPR1, TLR2, ZRSR2, PLAT, HGS, CDK5RAP1, RRN3, RGS9, WDR54, MSI2, MMRN2, OSBPL10, TAS2R14, CNFN, SEMA6B, AFAP1L2, VMO1

Column: pcbi.1010761.s009.xlsx-Epi_GEMs-V2109
Genes (47): SMCR8, SYNGAP1, MZB1, MEGF9, SMAD7, DENND11, MAGIX, ATP2B1, PTPN9, TMSB15B, NXPE3, ZNF266, NIPAL3, YLPM1, PARP4, FLT1, PCNA, METTL8, TPP2, DLG4, CPSF2, ARAP2, PRSS8, HELQ, CLEC11A, CCNT2, ST6GALNAC6, BCOR, KDM4B, GADD45B, HIP1R, MATN3, PLOD2, FOXO3, CFAP410, NLRP1, ZNF641, CHSY1, ITGB2, ETV2, HGSNAT, IGIP, HECA, DCP1A, ZNF500, KLHL15, RANBP9

Column: pcbi.1010761.s009.xlsx-Epi_GEMs-V2110
Genes (45): UBA7, TMEM229B, LAYN, RPAP2, TPP2, RMDN2, MANBA, RND3, KDM7A, TBK1, C19orf47, SP1, KBTBD8, DNAJC27, NBAS, ZNF808, ARL5B, LGALS3, COG3, FAM167B, ASNSD1, WHRN, CDH23, MT2A, CRYZL1, ABRAXAS1, EMSY, EID3, POFUT4, PLCB2, LRRC15, ACTN1, STRN4, KRT1, IRF7, FBF1, TMEM45A, ANKRD36C, TACSTD2, C5orf22, DENND3, GSR, HSPH1, UBXN11, KLF16

Column: pcbi.1010761.s009.xlsx-Epi_GEMs-V2111
Genes (44): FICD, NBPF9, RBM47, PLAG1, KLHL12, SMAD5, LRRC17, UBQLN2, RAD17, STAT5B, YOD1, GTF2H2C, ZNF181, ZNF230, BTAF1, ZNF395, AARSD1, NEDD1, LTB, CDKN1A, ANKS3, C11orf71, COX18, IGFBP2, ZFP14, AFTPH, MEF2A, DCAF16, RFX1, ABL2, NT5C3A, EPB41, G2E3, ZSCAN9, ALG6, PIM2, INO80B, FRYL, RCBTB1, ATF3, NPIPB4, RBM14, CDA, CCDC174

Column: pcbi.1010761.s009.xlsx-Epi_GEMs-V2112
Genes (47): ATG13, KAT7, RNF38, SUPV3L1, IFRD1, TMEM80, PANK3, EIF5AL1, THAP7, ZNF517, EHMT1, MROH8, AKAP10, RPGR, CRY1, LRBA, CPNE8, TIGD7, MINDY2, SYS1, CAMTA2, HSH2D, DPYD, S100PBP, DDX19A, MEF2D, ZFP90, KRT6A, SELP, NUFIP2, GTF2H2, PLPP1, NUAK2, ENGASE, UNK, ST3GAL1, MVD, CABLES2, TNIP3, TTC7A, GTF3C1, CASC3, CDK5R1, HMGB2, AASDH, XPO6, INO80B

Column: pcbi.1010761.s009.xlsx-Epi_GEMs-V2113
Genes (46): XPNPEP3, SOCS3, RBM26, PECAM1, CPE, TMEM164, ZNF688, RBM45, SMIM22, ARL4A, ZNF784, CHST2, UBR1, IL7R, VIPR2, HNRNPLL, TFF3, KLHL24, MICAL2, USP49, TMEM131L, ZBTB20, ZNF559, NEK4, TCP11L2, PACS1, CKS2, IDNK, IFI44, ULK2, EEF1G, CCNT2, SLC36A1, GPR160, PARP16, PYROXD1, ALDOC, CCL21, PRPS1, NIPAL3, TOP3B, KCTD2, STRN, ZNF225, NAA16, ATP1B1

Column: pcbi.1010761.s009.xlsx-Epi_GEMs-V2114
Genes (42): VWA5A, ZNF567, SLC8A1, ZNF484, EEIG2, CRTC2, TBKBP1, ARMCX3, ANKRD35, ID3, CTDP1, ZFYVE27, HK2, CCDC18, AGA, AGFG1, ZNF573, UVRAG, METTL17, FBXW11, ZNF430, RPL3, BICRAL, PCNX1, GSR, PATZ1, DNAAF1, KBTBD8, ALDH1A1, PGGT1B, NLRC5, CHKB, NUFIP2, CASP2, ASTE1, KIFC2, GTF2H2C, ZBTB41, AP1G1, RBM12, RINL, FAM13B

Column: pcbi.1010761.s009.xlsx-Epi_GEMs-V2115
Genes (39): SEMA6B, ZBTB40, LILRB1, F8A1, CCDC170, COG1, PCGF3, ARL14EP, AMT, STS, MMD, SPRR2E, SLC60A2, ATG14, HPS1, CWF19L2, UBR3, RAB37, GATA3, MED16, EIF2AK3, LRRC37B, PEX1, ARHGEF7, CDKN2A, SLC10A7, CD34, CRCP, SH2B1, SPTBN1, DPYD, STYX, KCTD13, PEX39, RCHY1, ZNF397, SF3A2, CORO1C, FBXO48

Column: pcbi.1010761.s009.xlsx-Epi_GEMs-V2116
Genes (42): KYAT1, RNF111, RFNG, NUDT7, ARIH2, ABCA5, FIG4, XAB2, CLDN14, KLHL8, MPZL3, PAN3, GPATCH2L, ULK1, RBM43, KCTD20, JUNB, PDPK1, BLTP2, SUPT20H, KDM5C, ARMH3, TRIB3, FBXO48, PASK, PTPN9, BTLA, SEC23A, RBM33, ANKRD36B, FCHSD2, MAML1, RALGAPB, ZNF518B, TRMO, NFE2L3, THRA, CEBPB, SYNGR1, MAPK11, JAG2, SECISBP2L

Column: pcbi.1010761.s009.xlsx-Epi_GEMs-V2117
Genes (45): FBLN1, TBC1D20, ZNF776, LMTK1, IGSF22, ZNF641, LENG1, TENT5C, PDP1, KIAA1143, ZNF100, RAD1, CACNA1A, CCAR2, FBXL20, DTX3, CST3, JMJD6, CNPPD1, LY6K, PASK, ZNF586, CST7, RNF170, SUSD6, UBR3, ACSM3, IRAK1, JUP, FGFBP1, GDPD5, NFIL3, SLC27A3, CPA3, HOXD8, PRSS57, GNB4, AP5M1, L3MBTL3, PTPN12, CNTNAP3B, PRR5L, ARSA, RPTOR, GARRE1

Column: pcbi.1010761.s009.xlsx-Epi_GEMs-V2118
Genes (45): EXOC6, CCP110, ITGB2, SF3A1, ZNF606, GPHRB, GOLGA8B, MIA3, CYP2R1, C10orf95, KIF13A, MED15, MLLT10, CEACAM1, PROSER1, TOB1, GXYLT1, LPCAT1, RERE, GNAQ, PITPNM2, PDK3, PLAU, WBP2NL, SMIM1, TMED8, SLC45A3, SRRT, PLA2G6, SKI, WDTC1, CPNE5, RANBP6, KLHL15, NIPAL3, ARMC8, ZNF780A, CHFR, PRSS27, KDM3B, EMSY, MGA, ZNF75A, DAPK2, GEM

Column: pcbi.1010761.s009.xlsx-Epi_GEMs-V2119
Genes (44): BMI1, LAMB3, FBXL3, SEC16A, FRMD8, TMEM62, MAN2B2, INPP5A, ZNF783, SFXN3, DDIT4, ASB1, ARIH1, ARID1B, IKZF3, DMXL2, SBF2, TMPRSS11D, DERL3, CMIP, LIN7A, PPP4R3B, NCAM1, RIN3, BMPR2, CDKN2D, GATAD2B, LMBRD2, SAP25, C2CD3, ENTPD1, TTC31, ZNF641, CD81, ING3, RUFY2, PAQR6, EME2, ZBTB22, NUFIP2, ZNF253, AQR, P4HA1, MAP7D3

Column: pcbi.1010761.s009.xlsx-Epi_GEMs-V2120
Genes (44): HNRNPUL2, PLA2G2A, FGD3, MDFIC, WDFY2, WDR7, UBXN2A, TXNDC16, GK5, ZNF91, TRIQK, SLC35A3, SERPINB8, SERPINE2, D2HGDH, AGO2, NCAM1, EHBP1L1, IL33, PRKX, ZBTB14, KDM4B, EMCN, RPS3A, KIF21A, POGLUT1, APOC1, DDIT4, RFX5, ATG13, VPS45, CCR2, PAQR7, CYP4F22, RBM12, CPNE2, OTUD5, PTGS1, BIRC5, IGFBP2, TMEM267, PXK, BCO2, AGAP6

Column: pcbi.1010761.s009.xlsx-Epi_GEMs-V2121
Genes (46): RNF38, PDPR, NCOA1, BANK1, XRCC4, ADPRM, AGAP4, SNED1, PLEKHF2, KBTBD8, CCDC80, TBC1D15, RALGAPA2, TASOR2, ODAD3, SOCS2, ZNF577, DCAF1, PLAGL1, TLE1, TSHZ2, ZNF439, GPR137B, IGF2R, ZC3H6, ITGAE, PNPLA8, DNAJC13, TMEM260, ABHD18, ERCC6, RRP12, RELCH, MCM5, MFSD8, PHACTR4, JAG2, MPHOSPH9, RAPGEF1, CNST, CLEC11A, TSPYL2, TMEM60, MTG1, BRD9, MYLK

Column: pcbi.1010761.s009.xlsx-Epi_GEMs-V2122
Genes (46): KCNK6, KYAT1, SIN3B, P4HA2, KCTD2, NEK8, IFIT5, CFAP410, VMO1, LGMN, SEC24B, MAP4K4, MPZL3, FRAT2, TAF13, TANGO2, CHD8, PRPF39, ETFBKMT, TPRG1, MDFIC, CYP3A5, TRIM21, RPS6KC1, FBXO38, RP9, INSIG1, SLC12A6, ABCA2, THRA, ZFP30, SGF29, DISC1, SMKR1, AGO3, HIPK2, ZNF568, CDC20, RPS29, ITPR2, CRTC1, SLC25A26, TRAFD1, S100A6, AKR1C2, F8

Column: pcbi.1010761.s009.xlsx-Epi_GEMs-V2123
Genes (45): SNRNP48, CMIP, ZNF512, ZNF302, BKGD, SHLD1, MGA, COL15A1, STARD3, LUM, RPL7, YPEL1, MAP3K10, SDE2, NUP58, RASA2, NOTCH1, SESN1, SNN, KDM5D, CDKN1A, ZNF518B, METAP1D, ANKRD36C, SPSB2, FAM219B, MROH8, COL17A1, MDFIC, C21orf91, RFWD3, APOD, SMYD4, PECR, PRR5L, TMEM45A, KDR, VPS13C, SNIP1, PIP5K1B, TMPRSS11D, IFITM3, CAMK2G, HBA1, CEP290

Column: pcbi.1010761.s009.xlsx-Epi_GEMs-V2124
Genes (46): CIPC, SWSAP1, ASF1A, GCH1, TCAP, TAF8, FEM1C, TMED8, SRGAP2C, MPZ, TMED5, TRIM59, MBD5, RANBP9, STK38L, ODAD3, KIAA0232, PTGER4, AKAP8L, CHN1, MCM9, DOT1L, ACTA2, GTF2IRD2, WDR5B, MVD, SKI, OTUD1, TTC33, ARAP2, RUNX2, SKIC2, DNAJC13, ZNF414, PLEK, SPTSSB, ZSCAN26, AVL9, ACKR4, NCF2, CRCP, CEMIP, PTAR1, ZNF304, PRKCE, SLC39A9

Column: pcbi.1010761.s009.xlsx-Epi_GEMs-V2125
Genes (46): TIMP1, MIIP, ZFP62, ZNF582, UBE2W, TCOF1, ARHGEF2, INTS3, DUSP18, MAN2C1, TXN, ZNF595, NF1, EMCN, RBM15, ACAD8, RAB37, GALNT10, TMEM106B, COL4A2, LGALS7, SLC2A1, STX17, MSL2, DNASE1L3, CEP250, FUCA1, OSBPL10, MLH3, IRAK1, APOOL, UBN2, ITPK1, IER2, DAGLB, FBXO11, PIGA, TUT1, EFNA1, URGCP, AGO2, MYEF2, ZBTB11, NCOA1, THY1, SEZ6

Column: pcbi.1010761.s009.xlsx-Epi_GEMs-V2126
Genes (45): ZNRF1, GALNT10, PRR14L, HENMT1, RCHY1, LPCAT1, IGSF8, RPL23A, IGFL2, TBC1D20, LLGL2, RASSF3, BOD1L1, PNPLA6, CCDC174, MEPCE, SYNJ2BP, ADGRF5, ANKRD13A, SMPD1, IFI44, COG2, ASS1, CNEP1R1, NOL9, DKK1, IST1, PCID2, UXS1, CFAP410, TTBK2, CYRIA, FAM193A, CUL5, DAB2, FNDC1, S100A14, PANK4, SLCO2B1, ZNF669, SF3A1, TRAK2, VRK3, NEIL2, FNIP2

Column: pcbi.1010761.s009.xlsx-Epi_GEMs-V2127
Genes (47): PPP1R35, TSLIG3B, DUSP4, IGF2R, ATXN7L3B, MRE11, NFATC1, MRPL10, PDS5B, BRF1, XPO6, TANGO6, TMEM168, KMT2B, C11orf96, ZBTB35, C19orf47, HDDC3, EGR1, ALG6, C12orf42, VWA1, FBXO42, ARL5B, ZNF296, TLR10, FBXW11, NRGN, P2RY14, RAB11FIP4, ZEB1, KIF1B, DUSP6, P4HTM, PDGFRA, EAF1, NSG1, TNRC6C, LETMD1, LIMS2, DCAF5, UVSSA, SMAD3, LIPT2, NUP210, FCHO1, HSD17B7

Column: pcbi.1010761.s009.xlsx-Epi_GEMs-V2128
Genes (47): AP1S3, LOXL1, ZFP90, SH2D3A, SCAPER, LPAR6, PM20D2, TP53INP1, PRH1, STXBP5, ZNF808, RYBP, CD300LB, B3GNT7, STK36, RXRB, H3-5, PDK3, NCOA4, HPS4, ANKRA2, PRDX1, PPP2R5E, TRAF6, GPR82, PABIR2, VPS50, KLF16, CLK4, CCDC126, SLX1A, CCDC159, TMTC1, MIA3, ATXN7L1, CHFR, CENATAC, CDK12, CXCL9, PIGG, ULK1, PLXNA3, TET2, COL13A1, MIOS, MROH1, MINDY1

Column: pcbi.1010761.s009.xlsx-Epi_GEMs-V2129
Genes (43): SAT1, PRKAR2A, ASAH1, GDF11, CSTA, RXRB, ZNF160, KCNQ1, DENND2C, QTGAL, AHNAK2, LZTR1, POLI, H4C16, VAV3, BTG1, TTC38, L3MBTL3, STAT5A, MYO15B, ZSCAN16, HSPBAP1, DHX38, FBXO42, MYL5, HERC4, PNPLA8, ANKRA2, WDR82, S100A13, ARID1A, RANGRF, TIAM1, KCNN4, AREL1, PHF2, IL4I1, MRPL10, CDKAL1, LPIN2, HPS4, ANKHD1, ATF2

Column: pcbi.1010761.s009.xlsx-Epi_GEMs-V2130
Genes (46): GDPD5, ZNF280B, GRK3, NTS, TMEM107, CYTL1, ZNF432, LRRC75A, NAAA, C1orf54, UBXN7, NSMAF, LPGAT1, PFKFB4, PIGG, HIPK3, CREB3L2, ICE2, CACNA1A, WDR37, PDK3, UQCC5, PLCB1, USP21, PYROXD1, RAB4B, GATA3, PRCP, RBBP5, ATP1B3, ATP11A, IL13RA1, KIAA0930, ATG16L2, RAD1, DNAJC13, POLM, ZYG11B, LYST, SELENOO, KDM3A, IGSF22, SYK, ZNF212, B3GALT4, STK38

Column: pcbi.1010761.s009.xlsx-Epi_GEMs-V2131
Genes (42): N4BP1, ZMAT3, GRAP, HSPBAP1, BTG1, CALHM2, ZCWPW1, RAB9A, HUS1, LENG8, INHBA, SELENOO, SAMTOR, TMEM161B, CNTRL, RPA1, ZRSR2, ZNF225, SYP, BLOC1S3, ZSWIM8, ZEB2, APOBR, DCP2, TMEM135, IL6R, C20orf204, SVIL, CCRL2, BLOC1S6, PMP22, LYPLAL1, CUL4B, PTCH1, TPK1, POLH, P4HTM, NEK4, CBLL1, ADAMTS6, TARBP1, TANGO6

Column: pcbi.1010761.s009.xlsx-Epi_GEMs-V2132
Genes (46): DLL4, PCSK1N, LPCAT4, TRIM14, RPL3, TMPRSS11A, SNAI3, AMPD3, ATE1, BCDIN3D, CAMK1D, TTC21A, NID1, LRRC58, PCNX4, PDP2, PRIMPOL, SDCBP2, AQP3, CARNMT1, ALG12, KPNA6, HDAC7, LPIN2, FHIP2A, TBC1D20, AKAP17A, SPTY2D1, RAB11FIP2, NRG1, GABPB2, LRRC69, BLOC1S6, PDPK1, BANP, ARHGAP17, RAD54L2, PARD6B, CEP126, KIF3A, PATJ, COX4I2, R3HDM2, PRELP, MCRIP2, KLHL27

Column: pcbi.1010761.s009.xlsx-Epi_GEMs-V2133
Genes (41): INTS3, METTL17, DEFB1, ZNF236, BLOC1S3, PABPC3, APOL3, LCORL, HERC6, MBTD1, PYROXD2, CBFA2T3, DCP1B, ZDHHC1, PIP5K1B, ITGAM, CENPM, RBP5, PACS1, TOP3A, ACTL8, HSDL1, BRICD5, GASK1B, CHMP7, KIAA0319L, CD81, RNF130, MT1E, USP10, BAMBI, ZBTB48, TSPYL4, GPRIN3, CRTC2, RALGAPA1, CA2, FUOM, SNX22, CHRNE, CAPN10

Column: pcbi.1010761.s009.xlsx-Epi_GEMs-V2134
Genes (46): RBM12, OCLN, ALDH5A1, RFX3, PHTF2, ZNF845, TFEB, PPP1R3B, ICAM1, ZNF652, LETMD1, KRT14, IGF1, KIAA0513, NEO1, TRAPPC5, AQP3, ATXN2L, MAP2K4, CD79B, ARHGAP24, SLC51A, OGFRL1, ATP9B, FKRP, NACA2, UBE2Q1, DERL3, DUS2, ZCCHC24, CCDC28A, SPG11, PDK3, CREB3L2, F8, GALK2, USP11, TRAPPC9, SGMS2, SMIM22, GON4L, NOL12, HERC3, SOS1, CAPN3, CAAP1

Column: pcbi.1010761.s009.xlsx-Epi_GEMs-V2135
Genes (44): DUSP16, SLC2A14, TRRAP, DIP2A, BAG5, BTN2A1, COG2, LGALS7, GSAP, CDK11B, BCLAF3, BATF3, FAM53C, ZNF451, CPM, MTMR10, SLC9A6, COL7A1, RIN2, ZNF44, GNB4, PGAP6, ZFP91, ZNF333, THBS4, TFEB, LRRC37A2, HAUS3, VPS54, PCOLCE, ZC3H12D, TRIM4, CNTNAP3B, ACAD8, SLC15A4, FBXL4, IGFBP6, ZNF707, RPRD1B, AHI1, LPCAT1, RNF44, PPIC, LAMB3

Column: pcbi.1010761.s009.xlsx-Epi_GEMs-V2136
Genes (45): CFH, PPFIA1, TPK1, CES2, L3MBTL4, ZFP62, ZNF320, OBI1, FHIP1B, AMN1, WDR27, COG2, ZNF689, PNP, TMEM181, ABAT, SETD1A, SPOP, HELB, MBD6, MLLT10, SMPD1, CLDN15, ATP10A, MFSD11, RCN3, ZG16B, NBPF10, APOBEC3D, SYNPO, CLMN, HCAR3, NPAT, ECM2, ARMH1, ZNF563, USP38, FHL1, INPPL1, CENPT, FEM1A, CSTA, ZC3H7A, GNA13, CCN2

Column: pcbi.1010761.s009.xlsx-Epi_GEMs-V2137
Genes (45): REC8, C18orf32, LPGAT1, EREG, MDC1, CSGALNACT2, FOS, AXIN1, TAF3, CDKN1C, DGKE, CHST15, TTC38, CEP162, HSPG2, ETNK1, SMAD3, XCL1, MON2, TRAPPC8, KLHL26, MRPS24, ARMH3, CLDN11, AKNA, TMEM40, PPIP5K2, CRY1, L3MBTL4, UBA7, CDKN2A, GNL3L, CAMK1D, RAB3GAP1, DSC3, IER5, SGK1, HMBOX1, MTERF1, SERPINA1, RALGAPA1, IKZF5, JADE2, ZNF468, RSAD1

Column: pcbi.1010761.s009.xlsx-Epi_GEMs-V2138
Genes (43): NSMAF, BLOC1S6, CAVIN2, PHC3, PMS1, TMEM209, ASB8, PLPP1, DGKE, CCL19, EP400, ZNF780B, NBL1, SYNPO, TRPM7, PRPF3, ZNF813, DAPK2, PCNX1, HGSNAT, EPHA2, TYK2, BACE2, C3orf62, ATXN7, IL21R, DCN, ATP11A, NACA2, IFITM3, KIF3A, S1PR1, GLYR1, IL11, HEATR5B, UBR3, NECAP1, MAP3K5, TSLIG3B, RFNG, ZNF518A, TAMALIN, GPR160

Column: pcbi.1010761.s009.xlsx-Epi_GEMs-V2139
Genes (43): DENND1B, FST, MTERF2, MAP2K4, POLR3A, ZFP90, THY1, SLC46A3, VPS45, ZNF786, ZNF628, CMPK2, PLXNB2, YOD1, ISG20, SNCG, SULT1A3, ARPIN, ZNF813, KRT15, RC3H1, KRT6B, VHL, ASGR1, ZDHHC7, SMAD4, COL6A1, ZBTB10, FHIP1B, NBPF11, CALML5, DYRK1A, CXorf38, ZNF8, FMR1, MLLT6, GRK3, ZNF688, C3orf38, PPTC7, ZNF222, POU2F2, TTF1

Column: pcbi.1010761.s009.xlsx-Epi_GEMs-V2140
Genes (44): RNF169, CUL4B, RNF19B, CEP126, EPC2, NSUN6, LTA4H, NUP214, AEBP2, SNX22, CPEB4, PLEKHA2, DAGLB, CREB1, SEL1L3, IL11RA, ITGA4, TBC1D4, TSLIG3B, TNPO3, CDH6, ARSB, PARP6, MRPL53, SYTL2, AMFR, SERPINE2, AHR, IRF8, YOD1, ATP13A3, FBXL4, PIBF1, DUSP28, TLK1, ZNF829, CALML5, NADSYN1, GCNT4, LRRC75A, SIN3B, ACSL6, ZNF335, ZNF562

Column: pcbi.1010761.s009.xlsx-Epi_GEMs-V2141
Genes (44): GDPD5, AXL, SETDB2, UAP1, ZNF595, GPRIN3, PRXL2A, EIF5A2, ZSWIM6, RFX2, SLA2, UBR4, WDR5B, MGP, SOCS2, TBC1D10B, SORD, ARNT, FIZ1, SLC26A11, MPP1, METTL4, NPIPB15, DGLUCY, CEP295, TMCO6, SCX, CFAP20, MCM9, ATOSB, SP4, NUP98, CYB5D1, CAPN12, ALKBH6, BCL9L, ATXN7L3B, C5AR1, SNX14, TENT5A, JAG2, TMEM154, EPB41L3, NAPEPLD

Column: pcbi.1010761.s009.xlsx-Epi_GEMs-V2142
Genes (45): VPS53, ABHD3, MAP3K5, DYNLT2, SLC38A10, PHF8, R3HDM2, EPM2AIP1, CDKN2A, ACSF3, SERPINA1, CDC14A, HAVCR2, DUOX2, CAMK1D, CSRP2, ABI3, PRIMPOL, ZBED2, RAD1, ERN1, CCL22, KRT18, ZNF227, SLC35A1, SCAMP1, ATXN3, MAP2K4, DERL3, GEMIN7, TBC1D25, TUBGCP5, MAP3K7, ACP6, ZNF480, DCAF16, ARHGEF40, SIN3A, SYNPO2, YY1AP1, GRIPAP1, SUCO, SMARCD3, MORN3, ACAA2

Column: pcbi.1010761.s009.xlsx-Epi_GEMs-V2143
Genes (42): RANBP6, STK24, ATG16L1, CAMK2D, UNK, CEP170, INAFM2, TULP4, RUFY2, WRN, MKI67, SIPA1L1, OPRM1, SETD1A, DUSP23, IL6R, WDTC1, TLNRD1, POSTN, DCUN1D1, HTRA1, SPIDR, TSHZ1, CACNA2D4, DDX60L, TSGA10, NUFIP2, WDFY2, H1-2, CALCOCO1, ACAD8, IRGQ, ZBTB7B, HERC1, RUNX3, KLHL18, N4BP1, TBX1, STK11, CATSPERG, TBKBP1, NRAS

Column: pcbi.1010761.s009.xlsx-Epi_GEMs-V2144
Genes (43): MARF1, EP300, JAML, SMAD9, MTG1, PANK4, RAMP2, PRPF39, RNGTT, GEMIN7, UBE2Q1, DUSP16, PRG4, NPIPB15, CXADR, AKAP10, APLNR, METTL16, FRAT1, PRKX, MTSS1, BICC1, ULK1, CCDC102B, ZNF680, PIGA, TNNC1, TAMALIN, HAUS3, TMLHE, NOMO1, ATP6V1A, KLK6, ACAP3, CD59, NUP160, GATAD1, CENPL, TPCN2, ZNF738, UBE2V1, URI1, MDM4

Column: pcbi.1010761.s009.xlsx-Epi_GEMs-V2145
Genes (46): SH2B2, RHOT1, ZNF587, RANBP9, CUL2, TTC33, SMC1A, OCLN, TANGO2, LRRC17, PIBF1, ACSS1, PRXL2A, TPK1, DHX38, CLDN7, ETV3, MYL11, FCGR3A, PDLIM4, C1QC, ZNF586, TRIP12, ARHGAP19, CSNK2A2, MTERF1, F2R, FAM53B, FAM228B, HNRNPLL, ACTB, RXRA, TCEAL9, CAVIN1, CKAP4, ZNF595, RND3, FAM111A, DGAT2, ACSL1, CYSRT1, SPOPL, WDR76, MAP1LC3A, TSPAN13, RAB29

Column: pcbi.1010761.s009.xlsx-Epi_GEMs-V2146
Genes (43): GZF1, BLTP2, ZNF429, MYL11, GALK2, SIPA1L3, MX1, RIMKLB, NIBAN1, KLHL9, NTRK2, LPCAT4, ZCCHC18, KDM1B, SESN2, DHX30, NACC2, MRI1, C1orf54, MALT1, SLC49A3, BCAS4, ATXN7, ZNF582, TMF1, UBR1, S1PR5, HPGDS, JDP2, SYCE1L, OAS3, CUL4B, NABP1, ZNF302, ZSWIM4, KANSL3, CD180, CCL21, ZNF628, MORN3, C5AR2, MDC1, TDO2

Column: pcbi.1010761.s009.xlsx-Epi_GEMs-V2147
Genes (42): ERCC5, BORCS5, GNPAT, ARHGEF2, FES, FHL3, NPIPB5, CSF3, NBPF14, H2AC20, ZNF836, IL4R, MBD2, ZBTB10, ACLY, SFXN5, SCRN2, PAFAH2, RRAS2, GPC3, TPD52, DUSP2, ZNF319, CCL17, RGS3, PGPEP1, TMPRSS11A, CXCL8, C9orf72, ZFYVE28, RHOT1, DYRK2, ZNF101, TMOD1, RND3, AMTN, ERN1, FOXO4, EME2, UBQLN2, SLC39A9, DENND4C

Column: pcbi.1010761.s009.xlsx-Epi_GEMs-V2148
Genes (44): MRPL53, FBXW7, PIF1, SNX29, NUP43, IGF2R, IRAK3, SERPINE1, PDE9A, SYNE3, AVL9, CXCL16, NPTN, SSH1, MED16, MAP3K1, SORL1, SOCS7, FBXO46, CEACAM1, SNAPC1, STC1, RRM2B, PSEN1, H2AC6, WAPL, ETV7, ZMYM6, SYCE1L, SLC9A8, WBP2NL, METTL15, POGK, ZFR, ARHGAP17, VPS36, CA9, ZBTB14, ARMC5, CUL2, TMEM62, PPP1R14A, PHC2, RAB3GAP1

Column: pcbi.1010761.s009.xlsx-Epi_GEMs-V2149
Genes (46): BLTP2, SMIM22, ZNF248, GALNT6, TSLIG2, S100A9, NBPF19, GADD45G, NUP98, RNF14, HOXB3, ZMYM5, CFAP410, ESF1, ZNF626, ABRAXAS1, SACM1L, ADCK1, USPL1, SLC26A11, ANKRD42, CHSY1, FAM76A, ALS2, AKAP12, DBF4, NAF1, ANKRD17, C1QB, LAMB1, ANKRD22, TMUB2, CCNT1, ARID4A, RFWD3, ZBTB49, OSTM1, ANKH, SPTLC2, ADARB1, RP2, NPW, IDO1, MICA, PATZ1, PITX1

Column: pcbi.1010761.s009.xlsx-Epi_GEMs-V2150
Genes (43): LRRC75A, QPCT, PPTC7, SLC25A26, EXTL3, XPO7, S100A7, CEP192, PCMTD2, FBXO46, KLHL20, ASCC3, GALT, SLC35A1, ELAPOR1, TTC7A, ANO6, FOXJ3, MSRB1, GNAO1, SMIM22, ZNF628, NHSL2, ZNF764, NCOR2, MGA, CENPV, RPA4, LTC4S, GEMIN7, SEMA6A, ZNF571, FAM13B, CPLX1, ZBTB4, BRD10, GJA4, MPRIP, APOBEC3D, NAMPT, HYPK, MIDN, ARMC8

Column: pcbi.1010761.s009.xlsx-Epi_GEMs-V2151
Genes (44): DGKH, KAT7, ZYG11B, NEK4, ZSCAN26, CCDC14, GK5, SH2D3A, TNS2, HGS, BOLA2B, SPIDR, RBM12, EIF4E3, TCEANC, SLC22A15, SMPD1, NUP160, SPEF2, NR2C1, GPR160, NAB1, TBP, SFXN3, GLIPR2, UHRF2, CCDC180, CDK17, ADRB2, ZNF726, HELZ, PER1, TSPAN2, IRAK3, PYGL, PKN2, HEPHL1, GLMN, POFUT2, EGR2, GABPB2, RAB11FIP4, ALG12, FBXO28

Column: pcbi.1010761.s009.xlsx-Epi_GEMs-V2152
Genes (41): TRIM58, NUDT7, ZNF680, SLC25A40, RUNX1, ANKHD1, CCP110, FMR1, RINL, C19orf47, SCEL, HSPBAP1, IRS2, ZNF654, OPA1, TRMT13, PKN2, ZNF430, ZFAND4, UMAD1, STK11, MGLL, ZNF329, TSPAN4, FHIT, TRIM46, RPS6KB1, SF3A2, CENATAC, GNG7, SLC25A42, AGAP4, AQR, TMTC1, INPP5F, TFEB, LRRC27, LYRM1, SMARCD3, HMG20A, TIMP3

Column: pcbi.1010761.s009.xlsx-Epi_GEMs-V2153
Genes (46): DMAC2L, AMFR, ZNF564, MYO15B, DGLUCY, CCND1, PECAM1, TYW5, RAPGEF2, PPP1R15B, H2AC8, SPON2, LTN1, ASB7, SERPINH1, TNFRSF10A, EXOC3, DHRS1, RBSN, CCAR2, NPRL2, PDE12, H4C8, PHKB, NSG1, ATG16L1, DST, LYN, GPR34, H2AC6, GTPBP2, ARL17B, FOXO3, LRRC8B, ST3GAL5, TTYH3, PTGR3, GPR35, EPHB6, KAT7, KRT6A, SOS1, GRAP, DHX30, PPWD1, TMEM88

Column: pcbi.1010761.s009.xlsx-Epi_GEMs-V2154
Genes (45): CSTA, CEP192, MITF, SEC23A, CYBB, MTMR10, ZNF799, ZNF28, PITX1, FOSL2, MAST4, ZNF487, ARB2A, TTC39B, MCOLN2, CDKN1C, RASA4, TVP23C, IRS2, MBD6, TCAF2, MIGA2, FILIP1, DOCK10, SMAD5, INO80D, PRKACA, CASD1, FAM76B, SMAD9, SNX30, CSKMT, APLNR, PM20D2, AVL9, ZNF703, RBP1, CNOT11, PTER, PPP2R5E, DHX30, HERC1, POLL, ZNF783, CCDC71L

Column: pcbi.1010761.s009.xlsx-Epi_GEMs-V2155
Genes (46): KLRF1, STIM2, HAUS2, LYRM1, EVI5L, NUSAP1, ARID1A, ZC3H10, LY75, PDGFB, INTS3, CXorf65, ASB2, H1-4, SLC35A3, KLF7, MPZ, SERPINA1, AFAP1L2, ALPK1, TRAF6, NLRC5, STX3, FRYL, RAB11FIP1, FCRLB, SDR39U1, RNF220, PHF21A, LZTR1, CXCL3, SIRT1, ACKR1, SLC27A2, PATJ, OTULIN, A2M, MTUS1, CYB5R1, TMEM91, RANBP6, ZXDA, GSE1, TTLL4, TTC9, RCHY1

Column: pcbi.1010761.s009.xlsx-Epi_GEMs-V2156
Genes (44): FBXO9, RRN3, AGO4, ESM1, H6PD, PLEKHH2, C1R, TCOF1, SFMBT2, RBP1, RCSD1, NBPF10, PHLDB3, PLEKHF2, NDOR1, RANBP10, RBM15, H4C16, HYCC1, ARRDC3, PRMT9, PEX39, NPAT, WWP1, SNRNP48, MTM1, CYBRD1, TNKS, ZC3H4, ZNF783, TBC1D4, CREB5, SARDH, TAF6L, GATA2, GPAT3, LOXL1, HEPHL1, SPATA20, ATR, VTI1A, TM6SF1, NRP1, MMD

Column: pcbi.1010761.s009.xlsx-Epi_GEMs-V2157
Genes (44): CSRP2, MAPKAPK2, TCF7, ATG14, KBTBD3, NOXA1, TANGO2, AKNA, ZRSR2, LACTB, SLCO4A1, ZNF684, SDE2, OSGEPL1, NPDC1, BCL2A1, KLHL12, PRMT9, LEAP2, CSGALNACT2, ZNF784, ZNF410, PPP1R12B, PPM1A, MVD, NUDT7, MTERF1, VPS53, CLEC2D, LAMB1, PABIR2, LMCD1, OSBPL11, PLPP3, FHL1, FKBP11, NCK2, BACH2, ZNF320, ZFC3H1, CLASRP, HSPH1, NOMO1, TPRG1

Column: pcbi.1010761.s009.xlsx-Epi_GEMs-V2158
Genes (46): TTC38, HIVEP2, LRRC8D, C1orf54, ZNF675, ADAM12, SOX9, INSR, CEP57, ATP8B4, MT1H, RND3, ARHGAP11B, GLCCI1, WNT5A, FBXO42, RBM22, HSD17B7, BMP2K, SDC4, ZNF304, APBB3, N4BP2, CCNT1, RDH11, CLCN5, DHX58, ITGA2, ITPRID2, SHTN1, H4C5, PHTF1, PPP1R3B, ARAP2, PPP6R1, RNF111, PCIF1, MED15, ZKSCAN2, ATP13A3, SLC7A11, EPHX2, RHOT1, H1-4, IPO8, TMEM65

Column: pcbi.1010761.s009.xlsx-Epi_GEMs-V2159
Genes (45): RIGI, ZNF264, ZNF787, PAK1, ZNRF1, TULP4, BAG5, DDX60L, COL15A1, MAST4, EAF2, IKBKB, THSD1, CCDC30, DCAF1, VTI1A, MMD, TAF1, TRAPPC14, ATP6V0A1, CDK12, IL23A, S100A9, A2ML1, CLU, ARSG, ZNF514, ANKRD36, SPEN, ZBP1, THRA, ZNF784, RGS3, GCHFR, CCDC18, MTMR10, FCGR1A, SAP30, LRRC26, EIF4E3, CCDC57, XYLT2, GAPT, TUBGCP6, RPRD1A

Column: pcbi.1010761.s009.xlsx-Epi_GEMs-V2160
Genes (43): USP10, AGO4, MON1B, THAP7, HNRNPUL2, S1PR5, FBXL5, MICU2, RAB29, RFESD, DNAJC13, PXN, RESF1, SWSAP1, DCN, APOBEC3F, MAP4K5, SCAMP1, SLMAP, C2orf76, PHF12, USP49, MEOX1, BCAS3, S100A12, SLC16A11, DUSP2, ZNF564, MTMR6, LIPH, DUOX1, DENND1C, SLC25A37, CDS2, MPV17L, GPR82, TNNI2, SIGLEC7, RBM27, PRR12, ZXDA, ATXN1L, KLHL15

Column: pcbi.1010761.s009.xlsx-Epi_GEMs-V2161
Genes (43): LEF1, TMEM164, TMEM88, PALM, POLR2J2, FAM219B, ZNF550, RPUSD2, ARHGEF3, IL33R, PPP1R3B, FKRP, PDGFB, ZNF267, MED17, CR1, GTPBP10, ASTE1, FEM1B, BCL6, TUBGCP2, ZC3H12A, FLCN, IRF8, DBF4, ASPSCR1, SGMS2, ERN1, CENPF, LRRC28, CCSAP, ZBTB18, TOR1AIP1, FOSL2, EGLN3, TNKS2, ABCA7, EPS8, POC1B, RASA1, CD59, LYRM9, ATP2B4

Column: pcbi.1010761.s009.xlsx-Epi_GEMs-V2162
Genes (41): RAB3D, AKAP8L, C3, TBC1D25, FBXL5, CEP170, NOTCH1, BEST1, FOXN2, PRR14L, RHOQ, ARHGAP17, SIDT1, PEX6, CALHM2, PCDH9, CASD1, GOLGA4, C1orf54, MAPK11, NOXA1, HSPA1B, ARMC5, SIRPB1, PURB, MXRA5, CMTM4, PGPEP1, RASA4, ITPRIP, RCAN2, STMN1, PPM1F, DDIT4, ULK3, ZGLP1, NBPF14, SAMD9L, MYL5, TOX2, MYH11

Column: pcbi.1010761.s009.xlsx-Epi_GEMs-V2163
Genes (44): ARSB, MICAL3, GCA, PABPC3, PUS10, MLH3, SHISAL2A, CMPK2, NADSYN1, MFGE8, CPSF2, ASB2, SKIC2, CCDC136, MTMR12, EXOC2, TMEM65, STRN, CYB561D2, GATA2, EZH1, CYP3A5, CDH6, CTDP1, PAQR3, RUBCN, CAPN3, ARHGAP1, VTI1A, BCL2L1, SLC2A6, FBXO42, POLR2J2, HACD4, KLK1, TIMP1, EDN1, ICE2, FYRD1, TBC1D4, GARIN2, CHI3L1, TUBE1, PIGB

Column: pcbi.1010761.s009.xlsx-Epi_GEMs-V2164
Genes (42): CAMK2G, ELMO1, SRD5A3, DSG3, SSH1, FGFBP3, CENPF, CXCL8, EPC2, RAB24, CIC, P2RX5, AGA, SPIDR, RASA2, C3orf62, AKAP17A, A2M, ELK3, DAGLB, SDR16C5, CAPN7, CPAMD8, WHRN, ABCA7, RHEX, GPA33, CXCL1, STAC3, ABCC1, TNNT1, SECISBP2L, CNTRL, FOXN2, CLCN7, MFHAS1, CORO7, MFGE8, ZKSCAN1, HS3ST3B1, FAM53B, SPRR2A

Column: pcbi.1010761.s009.xlsx-Epi_GEMs-V2165
Genes (46): GSPT2, DUSP5, AEBP2, MIGA1, LZTR1, TMEM161B, AP3S2, RGS2, BKGD, LRRC37A2, FRAT1, ARMCX3, GRIPAP1, B4GALT1, NAGA, PGGT1B, AP1AR, PTGR3, WNT2, EMSY, ZNF398, ZNF566, BIRC3, DCUN1D1, CDKAL1, ATF7IP2, ZNF354B, MAPK8IP3, TSLIG3B, CDKN2AIP, MLLT3, PLEKHF2, STK32C, STX16, BANK1, EML3, C12orf76, TMED8, ZNF703, IDNK, TAS2R14, XRRA1, POLG, YBEY, HS3ST3B1, PLEKHG2

Column: pcbi.1010761.s009.xlsx-Epi_GEMs-V2166
Genes (43): CP, RPL3, ZNF546, KLHL27, TUBA1B, SERF1A, PRMT9, ADNP2, UNC13D, LRRC58, KCNMA1, LEPR, CCDC159, SERPINB9, RPRD1B, LAMP3, LCOR, MXI1, SPINT1, DCAF16, KLHL20, USP9X, SLX4, GTPBP2, RIT1, IDE, DUSP23, ZNF277, SMIM1, CHN2, CYB561D2, ZNF28, COQ7, RBM43, ARL17B, H6PD, CLEC14A, NXPE3, MAP2K6, RFXAP, BRAF, SHISAL2A, GTPBP10

Column: pcbi.1010761.s009.xlsx-Epi_GEMs-V2167
Genes (45): SLC2A3, RALGAPA2, ZNF512, ARHGEF6, LMTK2, ZBTB2, KLHL2, OPA1, UCHL1, KLC1, MMP3, RAD9A, SETX, ZNF569, SLC25A53, ZNF526, ASAP1, TBL1X, ZNF687, THBD, GALNT7, TTYH3, MCF2L2, VPS9D1, PHLDB3, HEMK1, ZNF324, CLASP1, F8, PRH1, SPINT1, MON1B, SOD3, SIN3B, SLC25A35, PEX26, NFKBIB, PSAP, PRMT2IP, SPATA33, RORA, VNN1, C6orf47, PLAU, TRAF3

Column: pcbi.1010761.s009.xlsx-Epi_GEMs-V2168
Genes (44): RALGPS2, C1S, ATP6V1A, MTREX, LIMK1, SLC25A20, UNKL, TUBGCP5, CTCF, FGFBP2, NPRL2, TC2N, FRS3, ARHGEF7, C2, WDR89, ANKRD37, TSPAN1, BIRC5, CREBZF, MFSD8, RC3H1, RTP4, ZBTB38, PHKB, LRRC7, PTCH1, CCDC91, EPAS1, DIP2B, ACLY, CACUL1, CALML3, MTMR4, C1orf174, XPO7, CD52, SLC46A3, ZNF8, ITCH, ZNF77, PIGA, DHRS1, HEATR1

Column: pcbi.1010761.s009.xlsx-Epi_GEMs-V2169
Genes (43): MYL2, SLC26A2, UBE4A, TP53I11, SLC25A40, BIRC5, ABLIM1, SORD, GOLGA8B, PTGR3, KLHL24, BACE2, AK9, STIM1, ATXN3, HAL, SPTSSB, RAP1GDS1, ZFPM1, IRF8, MCEMP1, SLC45A3, TNFRSF21, INTS6L, ABCC10, IKBKB, TAF3, URI1, ZNF274, IPMK, RALGAPA2, PANK4, GOLPH3, ATE1, TADA2B, MS4A2, ZNF41, FXYD3, PARP8, ZBTB34, ENPP2, EXD3, EML3

Column: pcbi.1010761.s009.xlsx-Epi_GEMs-V2170
Genes (45): BCOR, TANGO2, TLNRD1, SEMA4A, UVRAG, STEAP1, F2R, CPQ, UPF3B, R3HCC1L, NR2C1, SZT2, APH1B, TRIM58, PPM1K, KLHL8, RERE, KLK10, EXOC2, ZNF224, STRN4, TASOR2, LEAP2, XRCC4, REXO1, ZZEF1, GPD2, CDK5RAP1, KLC1, TTC21B, CAPN15, RPS27, ADGRG1, IER5, DDI2, HGS, SPATA2L, SLC35E2B, RAPGEF6, NUDCD3, ANKRD36C, DSE, ATOSB, TAPT1, FRAT1

Column: pcbi.1010761.s009.xlsx-Epi_GEMs-V2171
Genes (44): SMAD1, MEX3C, MSI2, PIKFYVE, GSTP1, RNF38, PCIF1, MYL5, MCRIP2, GPX2, VPREB3, CUL9, QPCT, MBNL3, IL1RN, IRF7, ZNF317, ANKRD44, TAF4, ZNF721, SCAI, ZNF526, SRGAP2C, ZNF571, LRRC37B, SGF29, PRPF39, WDR37, PBRM1, ZBTB43, RBBP5, POLR1F, BMPR2, EIF4E3, AKR1C1, AMDHD2, HBB, GASK1B, STAT5B, H2BC21, DENND6A, GGT1, AGMAT, CCNYL1

Column: pcbi.1010761.s009.xlsx-Epi_GEMs-V2172
Genes (42): FOS, MAP2K4, ATP13A3, ZNF287, LMTK2, S100A6, PCYT1A, CNPPD1, ARRDC3, ZNF821, XPO1, SLC7A6, APOL3, NUP214, ID3, NCF1, NOL9, DENND2C, PRMT2IP, TADA2B, TTC33, NUDT17, RNF130, SHC1, SLC25A44, GPR146, AP2B1, TMPRSS11A, TRIB3, FIZ1, SSBP3, CREM, TRMT10C, FAM174B, ZC3H12D, ANO9, LPIN2, ZNF277, RLN2, ALKBH6, ZNF398, PRPF3

Column: pcbi.1010761.s009.xlsx-Epi_GEMs-V2173
Genes (44): PHAF1, SFR1, IGFBP7, VCPIP1, SLC25A35, DAPL1, ZNF266, PERP, USP7, MMP1, R3HDM1, NAALADL1, RBM10, LAX1, ARHGAP1, AJM1, PRXL2A, WDR5B, ZNF329, PLXDC1, ADGRG1, TMEM107, OXSR1, RNF19B, NEK9, ZNF654, ZNF160, OGG1, CKAP2, HARBI1, TMEM65, ETV2, GOLGA8B, AGO4, TAF13, SYNGAP1, STAB1, SMKR1, DCLRE1C, SLC2A13, FBLN5, SAMD4B, GSTP1, CEPT1

Column: pcbi.1010761.s009.xlsx-Epi_GEMs-V2174
Genes (45): SLC16A4, HDAC10, MEF2D, ACAD8, SHPRH, DLG1, ABHD2, UBOX5, KCNQ1, CREBZF, PPWD1, TUBGCP5, IGFBP5, ZNF786, SLC16A11, CCL7, CNEP1R1, C11orf71, ARHGEF9, ADAM12, SATB1, CLK2, FCRLB, DUS2, SLC22A15, A2ML1, HPS1, ASNSD1, MYD88, CLEC7A, GZF1, GLUL, ARHGEF11, ZG16B, CTSD, ARHGAP26, RRAGB, TTC22, TMF1, TMT1A, HERC4, MED23, LRRC27, NCR1, CLCN7

Column: pcbi.1010761.s009.xlsx-Epi_GEMs-V2175
Genes (46): PCGF3, ZNF875, TRPM2, CEP126, TNNC2, CTSK, KLF5, SLC43A1, MCM9, MAFB, NVL, HINFP, ATP5MGL, RBM14, MTMR1, ZNF407, DYNC1LI2, POLR3E, SEMA4A, TSLIG3C, SLC9A6, VPS52, ALDH5A1, SLFN12, SVIL, CCPG1, MOSPD2, ERCC6L2, PIK3R3, NDOR1, MS4A6A, SLC11A1, GNB5, DKK1, ASRGL1, PTBP2, PMP22, RAB11FIP2, H3C10, PTER, MTA2, ALPK1, CCDC102B, HNRNPUL2, PSMA6, DRC8

Column: pcbi.1010761.s009.xlsx-Epi_GEMs-V2176
Genes (45): MRE11, IL3RA, KIAA2013, LRIG1, PWWP2A, DRC8, MTERF2, LCAT, RAB13, CTTN, LGALS1, GKAP1, OSGEPL1, SETD6, TTYH3, MBD3, SPATA33, ZC3H12A, EXOG, SERPINB5, CTDSPL2, SNTB2, TMCC1, RADX, PIGG, PBX3, BRF1, ARHGEF2, AMMECR1, C3orf62, HEATR5B, IRS2, PPWD1, TK1, SLF2, RRAGD, KIFC2, ZNF484, GK5, REL, C3orf38, UBE2W, NUP58, ANKH, NTHL1

Column: pcbi.1010761.s009.xlsx-Epi_GEMs-V2177
Genes (41): ABCB7, MSC, RNF38, RNGTT, NUP153, LAMB2, SPRY1, HIP1, DGKH, TSPOAP1, SYNJ1, RAB4B, EDEM3, FASTKD5, AP1G2, LPAR2, FEZ1, SERAC1, MDM2, CIART, HEXD, GCH1, DIPK2A, ZNF480, KIAA0040, H2BC15, S100P, ZFAND4, ADM, PCNX4, BCAM, FBXW4, CACNA1A, METAP1D, SKIC2, CSTA, DEPDC5, HBA2, PLCG1, CCDC80, SLC25A24

Column: pcbi.1010761.s009.xlsx-Epi_GEMs-V2178
Genes (47): SLC35A1, CAMK4, USP49, SLC30A7, ABCD1, DDX19A, ZNF566, ADAT1, MINDY2, RGS14, PDLIM4, ZNF559, TGFBRAP1, DLG4, SEC23IP, CRYAB, TGM1, ATG9A, SLC4A7, ZFYVE27, RALGPS2, ITGA1, SARM1, MATN3, ZNF502, ARHGAP19, DNAJC10, PRKCD, CNTRL, CACNA1A, S100A8, HSPB1, RGPD5, GMPR, TASOR2, CCNY, DTNBP1, EVI5L, MAGEH1, UBE4B, TUBA1B, MMP17, CDADC1, PURB, KANSL3, RPS6KA5, RRN3
